Paper: PMC11350773
Gene lists read by software from the paper's tables and supplementary files (Rummagene). Names were converted to human gene symbols, whatever the organism studied; row order is not kept.

Column: animals-14-02363.nxml-Table_2-Gene_Name
Genes (15): ATP2A2 CHCHD3 SLC25A11 SPMIP8 NDUFAB1 DNAL4 SPACA1 IMMT CYB5B HBB WDR87 GNPAT ATP5PD STPG2 ADCK5

Column: animals-14-02363.nxml-Table_3-Gene_Name
Genes (14): SORD FAM3D PPIB NUCB2 WFDC2 CES5A NPPC DEFB116 ALB ACE CRP CTSB AZGP1 GLB1

Column: animals-14-02363.nxml-Table_4-Gene_Name
Genes (25): PSMB2 UGP2 GNPDA1 PSMD4 GALT PSMD13 PSMB7 PSMB4 PSMA5 ATP6V1H PSMD2 PSMD1 PPP4R1 PSMA1 PGP GNPDA2 ATP6V1F ATP6V1B2 PSMB5 ATP5IF1 ATP5PD PRUNE1 GNPAT PSMD6 ACLY
